Paper: PMC13772607
Gene lists read by software from the paper's tables and supplementary files (Rummagene). Names were converted to human gene symbols, whatever the organism studied; row order is not kept.

Column: v1.xml-Table_1-Gene
Genes (14): CBX7, CD81, CRY2, CYBRD1, FBXW4, HNMT, MALL, NAPSA, NR3C2, PIK3IP1, REEP5, SELENBP1, STING1, TMEM125

Column: v1.xml-Table_5-Gene
Genes (11): CBX7, CD81, CRY2, CYBRD1, HNMT, MALL, NR3C2, PIK3IP1, REEP5, SELENBP1, STING1

Column: 12890_2026_4615_MOESM1_ESM.docx-1-Names_Of_Negative_Coregulator
Genes (46): ABHD14B, AURKA, AURKB, BTD, BUB1, CBX7, CD81, CFAP221, CPQ, CRY2, CYBRD1, E2F1, FBXW4, FCGRT, FOXM1, GNG7, HNMT, ITM2B, LMF1, LTC4S, MAD2L1, MALL, MELK, MGP, MUC1, NAPSA, NR3C2, PIK3IP1, REEP5, RILP, RMDN2, RPS27L, SELENBP1, SELENOW, SFTPB, SLC22A3, SLC27A1, STING1, TLR5, TMEM125, TNFSF12, TNS2, TPT1, TTK, UBTD1, ZBTB4

Column: 12890_2026_4615_MOESM1_ESM.docx-2-Gene
Genes (39): ABHD14B, AURKA, AURKB, BTD, BUB1, CBX7, CD81, CRY2, CYBRD1, E2F1, FBXW4, FOXM1, GNG7, HNMT, ITM2B, LMF1, MAD2L1, MALL, MELK, MGP, MUC1, NAPSA, NR3C2, PIK3IP1, REEP5, RILP, RPS27L, SELENBP1, SFTPB, SLC22A3, SLC27A1, STING1, TLR5, TMEM125, TNFSF12, TPT1, TTK, UBTD1, ZBTB4

Column: 12890_2026_4615_MOESM1_ESM.docx-2-Patient_Number; 12890_2026_4615_MOESM1_ESM.docx-3-Patient_Number; 12890_2026_4615_MOESM1_ESM.docx-4-Patient_Number; 12890_2026_4615_MOESM1_ESM.docx-11-Gene
Genes (8): AURKA, AURKB, BUB1, E2F1, FOXM1, MAD2L1, MELK, TTK

Column: 12890_2026_4615_MOESM1_ESM.docx-3-Gene
Genes (35): AURKA, AURKB, BTD, BUB1, CBX7, CD81, CRY2, CYBRD1, E2F1, FBXW4, FOXM1, GNG7, HNMT, ITM2B, LMF1, MAD2L1, MALL, MELK, MGP, MUC1, NAPSA, NR3C2, PIK3IP1, REEP5, SELENBP1, SFTPB, SLC22A3, SLC27A1, STING1, TLR5, TMEM125, TNFSF12, TTK, UBTD1, ZBTB4

Column: 12890_2026_4615_MOESM1_ESM.docx-4-Gene
Genes (34): AURKA, AURKB, BTD, BUB1, CBX7, CD81, CRY2, CYBRD1, E2F1, FBXW4, FOXM1, GNG7, HNMT, ITM2B, LMF1, MAD2L1, MALL, MELK, MGP, MUC1, NAPSA, NR3C2, PIK3IP1, REEP5, SELENBP1, SFTPB, SLC22A3, SLC27A1, STING1, TLR5, TMEM125, TNFSF12, TTK, ZBTB4

Column: 12890_2026_4615_MOESM1_ESM.docx-5-Gene
Genes (25): AURKA, AURKB, BTD, BUB1, CBX7, CD81, CRY2, CYBRD1, E2F1, FBXW4, HNMT, MAD2L1, MALL, MELK, MUC1, NAPSA, NR3C2, PIK3IP1, REEP5, SELENBP1, SLC22A3, STING1, TLR5, TMEM125, TTK

Column: 12890_2026_4615_MOESM1_ESM.docx-5-Patient_Number; 12890_2026_4615_MOESM1_ESM.docx-6-Patient_Number
Genes (7): AURKA, AURKB, BUB1, E2F1, MAD2L1, MELK, TTK

Column: 12890_2026_4615_MOESM1_ESM.docx-6-Gene
Genes (24): AURKA, AURKB, BUB1, CBX7, CD81, CRY2, CYBRD1, E2F1, FBXW4, HNMT, MAD2L1, MALL, MELK, MUC1, NAPSA, NR3C2, PIK3IP1, REEP5, SELENBP1, SLC22A3, STING1, TLR5, TMEM125, TTK

Column: 12890_2026_4615_MOESM1_ESM.docx-10-Gene
Genes (11): CBX7, CD81, CRY2, CYBRD1, FBXW4, HNMT, MALL, NR3C2, PIK3IP1, REEP5, SELENBP1

Column: 12890_2026_4615_MOESM1_ESM.docx-12-IMMUNE_ASSOCIATED_CELLS
Genes (6): CBX7, CD81, CRY2, CYBRD1, NR3C2, REEP5

Column: 12890_2026_4615_MOESM1_ESM.docx-13-IMMUNE_ASSOCIATED_CELLS
Genes (6): AURKA, AURKB, BUB1, FOXM1, MELK, TTK
